Paper: PMC10511763
Gene lists read by software from the paper's tables and supplementary files (Rummagene). Names were converted to human gene symbols, whatever the organism studied; row order is not kept.

Column: Table1.csv--SYMBOL
Caption: Click here for additional data file
Genes (285): ABCB7, ABCD1, ACOT9, AIFM1, AKAP17A, ALG13, AMMECR1, AMOT, AP1S2, APEX2, APOO, APOOL, AR, ARAF, ARHGAP4, ARHGAP6, ARHGEF6, ARHGEF9, ARMCX1, ARMCX2, ARMCX3, ARMCX4, ARMCX5, ARSD, ASMTL, ATG4A, ATP6AP1, ATP6AP2, ATP7A, ATRX, BCAP31, BCOR, BCORL1, BEX4, BGN, BRCC3, BTK, C1GALT1C1, CA5B, CASK, CCDC22, CD99, CDK16, CETN2, CFP, CHM, CHRDL1, CHST7, CLCN5, CLIC2, CNKSR2, COX7B, CSTF2, CTPS2, CUL4B, DDX3X, DDX3Y, DIAPH2, DKC1, DLG3, DMD, DNASE1L1, DYNLT3, EBP, EFNB1, EIF1AX, ELF4, ELK1, EMD, ENOX2, F8, FAM120C, FAM3A, FAM50A, FGD1, FHL1, FMR1, FOXO4, FTSJ1, G6PD, GDI1, GEMIN8, GK, GLA, GNL3L, GPC4, GPKOW, GPM6B, GPRASP1, GSPT2, GTPBP6, HAUS7, HCCS, HCFC1, HDAC6, HEPH, HMGB3, HMGN5, HPRT1, HSD17B10, HTATSF1, HUWE1, IDH3G, IDS, IGBP1, IL13RA1, IL2RG, IL3RA, IQSEC2, IRAK1, ITGB1BP2, ITM2A, KCND1, KDM5C, KDM6A, KLF8, KRABD4, LAGE3, LAMP2, LAS1L, LDOC1, LONRF3, MAGED1, MAGED2, MAGEH1, MAGT1, MAMLD1, MAOA, MAOB, MAP7D3, MBNL3, MBTPS2, MCTS1, MECP2, MED12, MED14, MID1IP1, MID2, MORC4, MORF4L2, MOSPD1, MOSPD2, MPP1, MSL3, MSN, MTCP1, MTM1, MTMR1, NAA10, NAP1L2, NDUFA1, NDUFB11, NKRF, NLGN3, NONO, NSDHL, NXT2, OCRL, OFD1, OGT, PDHA1, PDK3, PFKFB1, PGK1, PGRMC1, PHF8, PHKA2, PIGA, PIM2, PIN4, PIR, PJA1, PLCXD1, PLP2, PLS3, PLXNA3, PLXNB3, PNMA3, PNPLA4, POLA1, PORCN, PPP2R3B, PQBP1, PRAF2, PRDX4, PRICKLE3, PRKX, PRPS1, PRPS2, PSMD10, RAB9A, RAI2, RAP2C, RBBP7, RBM10, RBM3, RBM41, RBMX2, RENBP, REPS2, RGN, RLIM, RNF113A, RP2, RPGR, RPL10, RPS6KA3, RRAGB, SASH3, SAT1, SCML1, SCML2, SH3BGRL, SLC10A3, SLC25A14, SLC25A5, SLC25A6, SLC35A2, SLC6A8, SLC9A6, SLC9A7, SMC1A, SRPK3, SSR4, STAG2, STARD8, STS, SUV39H1, SYN1, SYP, TAF1, TAF9B, TBL1X, TCEAL1, TCEAL4, TENM1, TFE3, THOC2, TIMM17B, TIMM8A, TIMP1, TMEM187, TMEM47, TRAPPC2, TRMT2B, TRO, TSC22D3, TSPAN7, TSPYL2, TSR2, TXLNG, UBA1, UBE2A, UBL4A, UBQLN2, UPF3B, USP11, USP9X, UTP14A, UXT, VAMP7, VBP1, VSIG4, WAS, WDR13, WDR44, WDR45, WWC3, XIAP, XK, YIPF6, ZBED1, ZBTB33, ZC4H2, ZFX, ZMYM3, ZNF185, ZNF41, ZNF674, ZNF711, ZNF75D, ZNF81, ZRSR2, ZXDA, ZXDB
